Source: Rummagene, which extracts columns of genes from supplementary tables. Genes are given as human symbols even where the study used another organism, and not in the table's order.

Genes (766): H4C6 TOMM40 PLD1 RBM8A NQO1 XRN1 GAK MATR3 GCK HSBP1 PRKN TBK1 LEF1 GIT1 ABHD16A BAG4 ARL2 IMMT LPA SNRPD2 REL DNAJB1 FGF2 NR3C2 SF3B2 PPP2R2B ALDOB ACTL6A HLA-DRA RAD1 DNAJA3 SREBF2 STUB1 HSPB3 PTGES3 BAD MORF4L2 SF3A2 MVD ALK HLA-E CCT5 ASGR2 CCNK PFDN4 GCKR SURF6 CRYAA SERPINH1 TLR4 UBR1 DFFB MARK2 BAG6 THOC3 PLP1 COL25A1 NAP1L4 ERP29 AR CCT7 TGFBR1 CHERP H3-3A PDPK1 KTN1 TNFRSF1A YEATS4 MAP3K7 DYNC1I2 TAF10 TRRAP CASP7 RBBP4 PDIA3 XPA TUBA4A CDK5 UBR5 MAPKAPK3 DYNLL1 RBP4 DMAP1 PFDN1 TLK1 PRNP WDR5 TRAP1 HBA2 SNRPD3 CDC37 YWHAH NFKB1 MSTN DNAJC10 BAG3 SMAD2 CASP6 APP COPG1 PFDN6 DNAJB2 TIMM10 TRIM24 PRPF4 DNAJB9 LPL PGK1 THOC1 TTN SPMAP2 CITED1 P4HB SNRPG FSHR ACTB RPLP1 HAND2 MAGEA11 KIF11 AIP TF SIN3A RPS3A ADAM2 PPP1R12B VDAC1 COQ8A PEX5 CSNK2A1 ASF1B ERBB2 SCG5 DNAJC1 CDK4 CALM1 BMPR1A HSPA13 HSPB8 RAP1A ITGA3 CYFIP1 NME3 RUVBL1 STAT5A DPH1 PFKL MAGOH INSIG2 TBP TLR10 NRG1 EBI3 F5 ASH2L LIPE DNAJC14 EPRS1 RASA1 GNA12 ZHX1 EIF2AK3 CCAR2 ARID1A PPP5C SRC FKBP6 DNAJC8 TRAF2 STAT3 MSH4 CLTC SUPT3H TMEM132A CFL1 RNASEL FGFBP1 C1QTNF1 CBX5 LCT ACTC1 ELP1 MEAF6 RUVBL2 TNKS NME7 HSPA14 PMAIP1 CDK2 BSG F11R TUBA8 RBM17 ERN1 ITPR1 MAPT RPS27A HDAC2 ERH ITPR2 ALDH2 HNRNPD INSR SMARCA4 TLE1 UNC119 HSPB9 H2AC8 SMARCA5 SET ITGAV EP300 ASGR1 MRGBP SYT4 GPX7 VHL MBD1 LYN ING3 UPF2 CAMLG RPS6KA5 ESR1 DFFA SMARCE1 CD3D CDC20 JUN ELK1 B2M TGFBRAP1 DNAJB6 ADD1 TGFB1I1 COL26A1 PPIC UBE2I SF3B5 KPNA1 CD9 HSPG2 GADD45A HUS1 PCNA SMARCD1 TOP2A TTR TANK FGR MAPK8IP1 EIF4G1 DDX39A PTTG1 NOS1 CHEK2 DHX15 VDR THBS1 SIN3B RAF1 MAP3K14 IKBKG PRKCA ST6GAL1 VBP1 STK11 COPG2 DDB1 LARS1 PTMA PPP1R15A CCT8 FABP4 HAP1 FUT1 HSP90AA1 EXT2 BMF DNMBP NTRK1 GOT2 CRYGC TOP2B ATG16L1 PPP2R1B RPGR SMAD4 USP8 TLR2 SNCAIP ZBTB22 MCL1 RNPS1 F8A1 LHCGR SFPQ PMP22 ATPAF1 MAP2K5 DNAJA2 PHF5A TAP1 IRS4 PTK2B DHFR TBCE SMARCC2 PGRMC1 SYN2 PDIA4 MORF4L1 SLC6A3 UBA1 XRCC6 TUBB CXCR4 BAG2 BUB1B KAT2A RPS13 H3C3 IRAK1 SNRPA1 HSF2BP EP400 WASL CDK6 MED31 CCT4 KATNAL1 LGALS3BP PHC3 SUPT16H CS TERT ATP7B PHC2 H2AC18 SNW1 SLC6A4 HSP90AB1 SMYD3 FKBP5 PPP1CA CLTA HSPA1A TLK2 KRT18 CRMP1 PARP1 ARNT IKBKE IGSF21 RB1 EWSR1 DYNLT1 NFKBIA SNCB TBCB VLDLR ATP5F1B TOMM20 AHR ITGB1 SIL1 TAF1 RNF2 TLR1 AKT1 FYN CTCF SORL1 YWHAE TIMM9 TMPO BCL2L11 ASF1A TP53 VAMP7 RPL30 MOS MAP1B BCL2 EIF2AK1 CCS HTT LYST APLP1 TAB1 HDAC1 NCBP1 SF3B1 RGS2 H2AZ1 BAK1 GRK6 DKC1 BANK1 HSPB7 EEF1A1 SORT1 IKBKB MSR1 TRIM33 BMPR2 PLK1 PPP2R1A GRK2 HLA-G NPAS2 SMARCA2 ALB GZMB CD82 PLAT SQSTM1 PHC1 MAPK1 AGTR1 ATP7A SKP2 DUSP1 TBCD GRIA1 AHSA1 PRKACA MBTPS1 LRP1 RAD9A PRL CD40 SLC5A1 LRP2 ERBB3 ABI1 KLK6 HSF1 SOX9 GRB2 NPM1 HSPA2 MAPK3 CCT3 LALBA HDAC3 LMNA CYCS CBX1 TH RSL1D1 SHC1 HSPB2 TG MAPKAPK2 ZNRD2 PRF1 IRS1 CANX ACTA2 EXT1 TLR6 CHUK SLC4A1 RBMX BAZ1B MAP3K5 PIM1 CRYZ YWHAQ NACA PPP2R2C CA2 RPS11 FBP1 BAX CCNE1 APAF1 CSNK2A2 SNRPD1 PPIH TGM1 AZI2 KAT5 RPL8 NR3C1 PFDN2 TGFBR2 ZNF408 ZBTB33 RELA SOD1 DNAJC3 SP1 YWHAG YWHAB ACP1 CFTR DRD1 OGT NKX2-1 TAP2 PLCG2 EFEMP1 PTN IFNGR2 EFEMP2 AHSP MCFD2 DAD1 HSP90B1 PDIA6 HLA-C SMNDC1 ALOX5 LRP8 KDR UBC MTTP FIBP STIP1 SAT1 CSNK1D PPIL2 APOB GRPEL2 BID TCERG1 GRIN2D AIFM1 TBKBP1 SUMO1 KRT7 LRIF1 TEP1 MESD DNAJC7 LDLR FGB LRPAP1 SNCG VWF HSPE1 A2M SNRPB2 BCL2L1 TPT1 RPL6 ITGA2B DNAJC6 DMPK ACVRL1 TAB2 TXLNA ARHGAP1 TOMM70 NOS3 LRP5 POP7 STMN1 EPC1 DNAJC30 ALYREF GLB1 ZC3HC1 HSPA1B SGTA SDF2L1 CASP3 RARS1 KRT8 RNF34 PAFAH1B1 YWHAZ BAG1 FAM131C FBL PDCL WDR6 ZC3H12A CD1D CLK4 HIF1A PFN2 INSIG1 HSPA5 MBL2 PDIA2 SYN1 C1GALT1C1 CIDEB MDM2 DNAJA1 ACVR2B MAPKAPK5 RIPK1 RBBP7 PPID KPNA2 BIRC5 UBQLN4 MAPK8 BOK ERG28 H2BC21 IFNGR1 SNRPB LMAN1 SRRM1 CCT2 DNAJB11 PDRG1 BCAP31 BCAR1 CRYBB2 RABAC1 LRP1B MIP ATOX1 ITGA6 HSPA4 EIF2AK2 FANCC CORO2A HNRNPU TOR1B CHAF1A LSM1 HLA-A LRRC7 DAP3 JAK2 F8 BRD8 TOMM22 UPF3B SPP1 AP2A2 CASP9 SERPINA3 NFKBIB TRA DNM1 H4C14 CDK9 EEF1G RPL4 THOC2 CBX4 CEL SCARF1 PABPC1 HSPD1 SMARCC1 COX17 ABCC2 SAP30 UBQLN1 GRK5 GHR NDUFAF1 CHAF1B RHOA PRKCE HSPB1 MYOD1 TBL1X CLGN DAXX PFDN5 TSHR NCKAP1 C1QL3 PRKDC NUCLEOLIN CCT6A GUCY1B1 SLC2A1 COPB1 HLA-B DARS1 SF3A1 CDK3 HSPA8 UCHL1 SF3B4 HSPA9 SNRPE UBTF TBCC CPOX ACVR1B CRYAB TAPBP TOMM34 SMYD1 SCMH1 TOR1A RING1 BMAL1 SENP6 CALR PCSK7 NXF1 UPF3A EXOSC6 HLA-F DNAJC5 SRSF1 FGF1 SMURF1 NF1 ST13 FBN1 IRF3 TCP1 HSF2 PPIB HCFC1 MAP3K3 SMARCB1 UBQLN2 RAD51 HYOU1 AKT2 GRIN1 PRKCSH HTR3A TRIM28 TP73 SYK KLF13 FADD PPIA EDEM1 HSPH1 TTC1 UBA52 ANK2 NUP62 ACTA1 CCAR1 ARF1 PPARA PRPF18 LSM2 RUNX1T1 PSMA3 NECAB2 STARD13 GPR37 APOBEC1 NR2C2 SNCA MYC HIRA CACNA1E ROCK2 H3-4 KPNA3 APEX1 PCSK2 SF3B3 APBA1 CDC37L1 FKBP4
Column: pcbi.0030168.sd002.xls-List_of_797_proteins-Gene_ID
Caption: described in Methods (the list of human chaperones and their interactions is presented in **Dataset S2**)  List of 149 Human Chaperones, 797 Proteins (Chaperones + Interactors), and 1,382 Protein–Protein Interactions between the 797 ProteinsThe details of each of these proteins are also included.(230 KB XLS)  Click here for additional data file

Paper: PMC1976336
